Paper: PMC12718242
Gene lists read by software from the paper's tables and supplementary files (Rummagene). Names were converted to human gene symbols, whatever the organism studied; row order is not kept.

Column: 12035_2025_5496_MOESM2_ESM.xlsx-2a_Day_7_shared_DEG-Day_7_shared_DEG_between_species
Genes (261): GPR160 F2R TIMP1 APOE BIRC5 TYROBP RPL23A LUM CD63 TYMS COL8A1 CAMK1G POSTN GLP1R TEKT4 C1QTNF5 ZMYND10 SHCBP1 LGALS3 MUC3A PBK CTSL MLC1 RPL28 CAMK4 NOS1 UCP2 PLXND1 HCK KRT18 COL12A1 FGF12 TPSB2 CYP17A1 FEN1 RAI14 EFHC2 GRM3 PARVG GDF3 TK1 C3AR1 RUNX1 PSMC3IP TMPRSS4 ISG15 RACGAP1 CTSZ GBP6 TRIP13 MATN1 TGM1 GCM2 CDKN3 ACTR3B C1QC CEBPA CCNB2 HCLS1 ASB2 RIBC1 MMP9 MRC1 EGR1 ALOX5 LAMB1 MAD2L1 FABP7 IKBKE TGFB1 CENPF KIF15 CHST9 ANXA1 NLRP3 GRN IQGAP1 PLK1 TLR6 KCND3 PLCG2 PLD3 MMP15 CNTN4 PUS1 OSBPL6 OPTN PADI3 SLC27A2 UPK1B TAGLN CTSC SLC7A7 ATP6V0D2 PIK3R5 HAPLN4 KIF23 NSF SLC6A5 ROPN1L BLNK CSPG4 MYO1E LYPD6B SPP1 CACNG2 AMPD1 HTR5A KIF11 HASPIN COL25A1 VSTM2L TNC ADRB1 CENPN SLC6A11 RAP2B AGR2 NDC80 RPL31 FN1 RPLP0 CMPK2 PLEK CROCC SIGLEC1 UHRF1 NEIL3 MCM2 NEUROD1 SLC25A4 GABRB2 PRC1 DOK1 ERCC6L ALDOC F7 NEK2 TFPI2 VWDE LGALS1 PTPRC CHEK1 FABP3 SLC4A11 KIFC1 RPL18A PTN CAMKV B3GALT2 AURKB F13A1 MFAP2 TLR2 GATA6 HMOX1 DCTD VAMP1 ASPNAT MYO1B LFNG LAMB2 FTH1 NPY5R CYTIP OLFM4 SH3GL2 MMP10 MCM5 ATF3 CYBB ANPEP GBP2 TIMP3 LGALS3BP CFB KPNA2 LAMA1 S100A1 TPX2 TRIM9 KCNJ3 LMNB1 C6 LYVE1 COL2A1 NXPE3 ODAD3 ASF1B MMP13 COL18A1 BHMT PLXNB1 GBP1 GLB1 ADRB2 TSPAN13 PYGL OPRD1 CDCA8 SLBP ZP3 DLGAP5 NPM1 CSF2RB FOSL2 SLC1A2 CD109 CD22 MYOF MYH7 TXN BTBD3 RRM2 CCNB1 SKA1 ESPL1 SLC11A1 CRLF1 RPL12 CDC20 ARHGAP24 F10 NCF1 CD163 DLGAP2 DEPDC1 CPT1A LPL SPATA4 CXCR4 THBS2 GPNMB UBE2C GNL3 MPZL3 MELK PIK3CG LYN HRH3 ACHE SNAP25 SPC25 SLC1A4 STOM BYSL C3 CCN1 ANGPTL4 TGFBI TOP2A CCNA2 RPL5 HMMR CHAF1B XDH PLBD1 DHCR24 STXBP1 COLEC12 CBFB

Column: 12035_2025_5496_MOESM2_ESM.xlsx-2a_Day_7_shared_DEG-Day_7_shared_DEG_between_Non-REG_M_muculus_and_REG_A_mexicanum_D_rerio_P_mexicanum_groups
Genes (212): NPM1 VSTM2L LFNG HMOX1 LYVE1 HCK DHCR24 TAGLN CDKN3 RPL18A TGFBI TPSB2 MYH7 CAMK1G CCNB2 STXBP1 CXCR4 LMNB1 NSF ADRB2 APOE OPTN PBK RAP2B MMP10 RPL23A KIF23 ANPEP CDCA8 MYO1B UCP2 TMPRSS4 ALDOC CAMKV C3 RPL31 MFAP2 MYOF VAMP1 CROCC HTR5A NEK2 IKBKE PRC1 TPX2 NOS1 GCM2 RPL28 BLNK TEKT4 NPY5R CPT1A LGALS1 CCN1 TRIP13 DLGAP5 GLP1R GATA6 SLC1A4 CD163 MLC1 SIGLEC1 COL25A1 RRM2 HASPIN B3GALT2 CD109 CENPF ASPNAT CCNB1 TIMP3 ADRB1 CSF2RB C6 NLRP3 PLXNB1 PIK3CG NEIL3 ACTR3B FGF12 CSPG4 CDC20 BTBD3 LGALS3BP TLR2 GBP2 MUC3A SPP1 CD63 AURKB C3AR1 ASF1B SNAP25 GRM3 KCNJ3 COL8A1 LGALS3 ERCC6L VWDE TK1 SLC11A1 DOK1 SLC7A7 SPC25 ANXA1 PARVG MYO1E TOP2A RPL12 HAPLN4 CMPK2 MMP13 MRC1 IQGAP1 FABP3 S100A1 SLC1A2 TGFB1 CRLF1 PLCG2 UBE2C KIF11 FN1 LYN RUNX1 F7 OPRD1 PLEK CHAF1B KCND3 HRH3 MMP15 CNTN4 TNC CHST9 CFB TSPAN13 CEBPA SLC6A5 PTN SLC27A2 PIK3R5 HMMR TFPI2 LYPD6B NEUROD1 RPL5 PLK1 CTSZ GABRB2 CACNG2 SKA1 MELK ATP6V0D2 SLC6A11 BIRC5 ALOX5 OLFM4 CYTIP POSTN XDH ROPN1L GPR160 PTPRC ISG15 TRIM9 GRN GDF3 NCF1 ESPL1 DEPDC1 TIMP1 SH3GL2 ANGPTL4 F10 CTSL DLGAP2 LUM CYBB TGM1 ASB2 ATF3 SHCBP1 UPK1B ARHGAP24 TLR6 LPL NXPE3 CD22 CTSC PLBD1 CAMK4 OSBPL6 PLD3 NDC80 GBP6 GLB1 CCNA2 COLEC12 STOM HCLS1 PYGL UHRF1 GPNMB COL18A1 RAI14 KIF15 C1QC ACHE RPLP0 TYROBP F13A1

Column: 12035_2025_5496_MOESM2_ESM.xlsx-2b_Week_1_shared_DEG-Week_1_shared_DEG_between_species
Genes (889): HRH3 RAI14 ATP6V1G2 FSTL4 F10 SGPP2 SLC4A4 KIFC1 JUN SLC12A2 HLF SMOC2 COL11A1 DNM1 SMYD1 FTSJ3 KLHL31 NCAPG2 FBP1 SPP1 RPLP0 UHRF1 F2RL1 CRABP1 PADI4 NES PTGS2 SPON2 RRBP1 ITLN1 FEN1 AGT SLC2A6 SLC12A5 HYOU1 GPR143 TGFB1 CHAT PRC1 MYOF MAD2L1 DEPDC1 PKP1 PLEK GMNN SHISA4 MCM6 KIF6 RXFP3 BCAN KPNA2 ZP2 FGR CENPI EFNB3 PARPBP B3GALT2 FSTL3 CDK1 NXPE3 ANXA1 SERPINI1 DIRAS1 HHATL GCNT1 COL9A3 EPN3 GCNA DLGAP5 RUNX2 OCLN AURKB MPZL3 EYA4 CDKL1 CBFB GLRA3 NRN1 SLC25A4 TMEM229A CHAF1A ZDHHC22 LUM COL27A1 SOAT1 SYT3 GGT1 FTH1 XKR5 SLC6A5 AURKA CFAP57 UNC5A RSAD2 TGM2 UBA52 ADPRHL1 EPYC VSNL1 OPRL1 TGFBI NCAPH SNCA CKAP4 LAMB4 PLK1 KCNJ3 CRLF1 BAG3 PTAFR FABP3 COL14A1 GFRA3 MRAP2 GLUD1 DLGAP2 H1-5 SIX1 FGF12 GASK1A FLRT3 MGAT4C DUSP1 PARVG PYCARD HAPLN4 LAMB2 CPNE7 CFAP52 PPARGC1A LPL FGB CPLX2 LAMP5 DTL DGKG EFCC1 RAB3A CAMK1G CTSH TRPC3 ACE CCDC88C ALDOB RAD51 BTBD3 GLP1R CALB1 CHRM3 CCR3 HELLS IL6 GAR1 STX11 CCN1 PHKG1 WDR3 RPL31 NNMT TRIP13 LYPD6 COL25A1 MAP3K9 NXPH2 CBLN1 ADRB1 CRYAB GCM2 AHSA1 NAGLU VWDE NEFL SLC5A7 MMP11 HJV IPO4 ATF3 ELMOD1 NUF2 ARHGAP24 GATA6 MREG MPP1 ARG1 SYT8 MBD2 CCNB2 KIF23 CNTNAP2 CDH23 RACGAP1 LGALS1 TRIM14 PIK3R5 CNTNAP4 TSPAN13 LRFN5 MVP GBP1 FST MLC1 SOCS3 CCNA2 MYO1B SERPIND1 CHN1 DCTD KCNAB1 NCAM2 LHX5 ANKRD34C GPR26 FLNC GHSR STXBP1 SFRP2 VEGFD NOS2 VWC2L DAO MECP2 SYN3 PDLIM4 NEFH HPCAL4 PTN TNC MCM5 CMPK2 PCSK2 SKA1 GPR146 CFB C3 PSMC3IP GPR139 RPL28 HEPHL1 TXN UTS2B CALCA GFAP C3AR1 NRCAM LGALS3 GRIN2A DCT NEURL3 ST6GAL2 UNC5B SDS GLS2 NPM1 ADIPOQ OLFM4 NPAS4 SLC40A1 SYT1 MASP2 GJB5 RPH3A ASB2 SMC2 TUBB SHMT1 PKD1 CNN2 GPR22 FAU GJD2 H2AX RPL11 AGXT CA2 NRG3 PTPRC ENTPD3 GPR101 TYMP GABRB2 CDKN3 IMP4 ODAD4 OSBPL6 ADAMTS7 ESRRG TIMP3 UPP2 KCNC1 MAL2 KCNN2 MMP10 FBLN2 SRRM3 UCK2 SNAI1 SPC24 MAB21L2 GABBR1 CRHBP EMILIN1 LANCL3 CAMK4 C1QC HCLS1 C1QTNF3 NEUROD6 KCNH8 EZH2 PRG4 DDIT4L CENPE NEUROD1 PRRT2 COL1A1 HNMT MYH9 CGN MYC HSPA5 MATN4 FGF14 PRMT8 KIF11 LMNB1 AGR2 LRAT CDC20 BUB1 EPHA10 CCDC177 LYN IGSF10 OTX2 KCNJ16 LYPLAL1 CCK RPL23A HRG COL10A1 CNTN4 COLEC12 B3GAT2 HMOX1 NID2 HSD17B2 PLBD1 RAD54L TRIM66 CDC6 ATP6V0D2 EFCAB6 ATP6V0A1 CPT1A NGB CTSC CDKN1C CIDEB NALCN KRT16 ANGPTL4 PAX8 SCRG1 PRMT1 GFRA4 SOAT2 SLC6A1 COL9A1 ADRB2 CTSZ NHERF2 OLIG1 CCNE1 ATP1B2 DLX5 TIPIN CDCA7 ST6GAL1 SLC1A4 PAX2 MMP9 MAFF DBP CDK2 CPA6 RUNX1 SPAG5 KCNJ1 KLHL34 EEF1A2 SYCP3 SNTG1 HASPIN PLA1A CDH8 PNOC FN1 ANXA13 FXYD5 MAFA SPC25 ARC TRPC4 GRN NTRK1 HHIP CPLX1 RPL21 EGFL6 SNCB LGALS3BP TACC3 KIT ECT2 DMRT3 LRRC17 FAT3 SYT10 CROCC ETHE1 INHBA PIK3CG PRKD1 OLIG3 PADI3 STEAP4 MATN1 TGM1 KREMEN2 ZWILCH BYSL CYP17A1 PTGIR ALAS2 POU4F2 KIF2C CTRB1 ANGPT2 GRM7 NPR1 LUZP2 BLNK TRIM65 RPS25 OPRD1 IQGAP3 SLC6A7 ANO3 EXOSC2 SFRP4 WNT2 LFNG MGLL EXO1 ZMYND19 HOXD9 SLC7A7 HSPH1 NTRK2 KNL1 CPEB3 FRMPD4 CSF2RB SPAG1 MYH4 LAMB1 SIAH3 TYROBP RADIL REEP6 IL1R2 CTSL COL28A1 GDF3 KRT18 ADAMTS12 GRIN3B CDH12 FN3K F7 KCNK10 DHRS9 TRMT6 ADAMTS19 RRP9 RPL36A VAMP1 CPNE9 CYP4B1 GALNT13 SLBP METRN CD109 RCC1 CD82 RPL38 EBF2 CNTNAP1 GPC5 CHTF18 CHRNA4 RIIAD1 COX4I2 NPPB CALB2 NEIL3 MELK VMP1 RHCG CDCA8 CSF1R LYPD6B IFRD1 HOXB8 CHRDL2 SLC11A1 FBXO5 DUSP5 TK1 PENK CENPF VSTM2L SLC28A3 STXBP5L MYO1E COL2A1 CCNF ARHGAP28 EGR1 LYVE1 FRRS1 ISG15 GABRA1 CLSPN MC5R CHAF1B KIF15 SLC27A2 SLC6A11 AHNAK RPL5 TESK2 SPATA4 ASNS APOE ALDOC UPK1B GLB1 AMIGO1 APH1B CRH SPHK1 RIMKLA MCM7 JUNB CREM CD163 IRF1 MYOC MCM2 GAD2 APOLD1 GADD45G TMPRSS4 MSR1 CRACR2A ADGRF5 DEPDC1B HCK E2F8 NSF ENO2 KLHL4 PBK COL7A1 NME4 SLC16A3 ITGAX GNB3 LEPR TM4SF18 DDIT3 LHX1 TIMP1 IGFBP3 GINS2 GRIA2 STOM MYH7 COL12A1 ODAD2 RPS20 GPM6A AK7 TRIM9 SLCO1C1 RPS8 GALNT17 RRM1 GNL3 CFL1 WDR46 PLXNB1 NTM MFAP2 GPR83 TOP2A LGMN ACER1 GPX7 IKBKE TLR6 PCP4L1 ASPNAT PTGER2 HTR1A VAT1 RASGRF1 PDIA4 LRP1B RIN1 NDST4 MCM4 TEKT2 ZAN PKHD1L1 IQGAP1 COL6A3 CAMKV FAM135B PLPP3 GRIN2D OTP GRIN2B CHST9 LAMA1 GPNMB TMEM212 LIN7B MCM8 KRT4 MYT1L RGS8 ENPP1 ILDR1 OLFML3 BHMT NLRP3 RRS1 SCN8A RPL7L1 CYP2A13 TAGLN PYGL OPTN GBP2 CHST8 LTBP1 GREM1 ANPEP HMCN1 DOK1 TGFB2 ARAP2 ADRA2C CCNB3 SCN2B SHCBP1 AVIL RAP2B CHMP4C ANKFN1 SNCG EFNB1 GPM6B SCGN ESCO2 HMMR TEKT4 CSTB MUC3A RPL12 CD63 ZMYND10 RPL32 FOSL2 GJD4 SMARCA5 CYBB CD93 FUT9 TIMELESS ABHD3 F2R KCND3 CEBPD SLC5A5 JAKMIP1 CDH2 TNNT1 NCF1 SLC1A2 DIO3 GPR160 FRMPD3 CEBPA ENPP2 KNTC1 CACNA1I ODAD3 ITGA8 S100A1 ZCCHC3 KIF18A RANGAP1 CDC50B C1GALT1 WNT5A CXCR4 CAMTA1 PLCG2 HSP90B1 RPSA FBL KCTD4 CHKA COLQ SNAP25 EPSTI1 NEUROD2 LOX SCN4B LRRC3B E2F7 DGKB NEK2 SLC39A12 C6 GPRIN3 HTR1B SSTR2 RPS12 RGS16 THY1 XDH SLC60A1 TTLL3 COL18A1 RIPK4 SIGLEC1 NDC80 NEFM FAP TWIST1 TPM4 NOP58 SLC15A2 NIPAL4 NIPAL1 PTCHD1 CLDN7 COL8A1 BST1 ANGPTL2 FOXM1 MYF5 F13A1 POSTN COL17A1 NOS1 PDYN MCF2 SPTSSB PTTG1IP ESRRB SCPEP1 TMEM196 ERCC6L WIF1 PRRX1 RAB38 PUS1 ZP3 ACTN4 BAIAP3 SLC18A3 DHCR24 TSGA10 GBP6 ROPN1L KCNK4 HTRA3 WDR12 EPHA2 CSPG4 PTGES3 DCK TNFRSF12A BIRC5 SLC24A2 CNN1 HGFAC TRIM7 CACNG2 ADAMTS20 NUSAP1 CBLN4 EMILIN2 LTBP2 CENPN NGFR CDS1 ESPL1 DNAI4 LHX4 ACHE VIP GRM3 UPK3A MGST1 SLC1A5 DSCC1 G3BP1 ALOX5 UNG ACTR3B VIM RTN4RL1 THBS2 FABP7 TPX2 RPS19 CIMAP1A ANKRD34A PKD2L1 CYTIP SLC4A11 RIBC1 MYRIP MNX1 TRMT61A THBS1 TTK MMP15 LBX1 PLD3 MYOM3 HTR5A SERPINE1 GNG12 PLXND1 RPL18A TFAP2B PLAT ASF1B KCNS2 UBE2C RND1 GUCY1A2 NCAN CDH1 CCNB1 UPK3B UCP2 ATP13A4 CAMK2A KCNF1 TLR2 CDCA5 NPY5R IGFBPL1 COX6A2 CDH15 RAB5C DIP2B SH3GL2 TPSB2 CD22 OTOF DAB2 EFHC2 PYGM CRTAP KCNA2 MRC1 MND1 FAIM2 PPP1R1B LPAR3

Column: 12035_2025_5496_MOESM2_ESM.xlsx-2b_Week_1_shared_DEG-Week_1_shared_DEG_between_Non-REG_M_muculus_and_REG_A_mexicanum_D_rerio_P_mexicanum_x_tropicais_groups
Genes (686): FGF12 CAMKV LGALS3BP RUNX1 PLBD1 NCAN LRRC17 CDC20 SGPP2 FXYD5 SMYD1 ENPP1 BST1 FLRT3 GABRA1 TEKT4 KCNAB1 NGFR AURKB JAKMIP1 ALDOC CHST8 COL18A1 CNTNAP1 NUF2 RIMKLA DIO3 SYN3 NPR1 DTL ASF1B HTR1B NTM COL27A1 COL6A3 UPP2 TNNT1 GABBR1 GJB5 FRMPD3 SIX1 PCP4L1 CCDC88C ANGPTL2 VWC2L TSPAN13 DHCR24 ADAMTS12 ADAMTS19 ELMOD1 NRN1 PHKG1 MAP3K9 GRIN2D OLIG1 ANGPT2 CDC50B FOXM1 C3AR1 CAMK1G MYT1L UTS2B RHCG WIF1 SLC28A3 VWDE RAI14 CDKL1 CTSL IL1R2 LHX5 UBA52 PLEK TAGLN MSR1 CFAP57 NAGLU PTGER2 MPP1 EPN3 COLQ ENPP2 KREMEN2 PRRT2 TK1 PLD3 KRT16 ADRA2C NID2 SLC6A1 NXPE3 PTCHD1 CACNA1I COL7A1 GABRB2 NRCAM CALB2 CSPG4 LUM B3GAT2 KLHL34 SLC11A1 CHTF18 EPSTI1 TIMELESS SERPINE1 MRC1 HLF WNT2 TMEM229A ACTR3B CDH12 VSTM2L OLFM4 DGKG DUSP5 H2AX CFL1 RND1 GHSR AVIL DMRT3 CRTAP TYROBP RPL12 NXPH2 ESRRG NOS1 GPR83 COL8A1 PBK KCNH8 SIGLEC1 PTN SHCBP1 MGAT4C F13A1 RPL28 APH1B LTBP2 ISG15 GINS2 CCNE1 ATP6V0D2 MYRIP KCNA2 DEPDC1B FGR CAMK4 NRG3 CYP4B1 DLGAP2 SLC27A2 ABHD3 ATF3 ITGAX RIIAD1 CDC6 TTK GADD45G PIK3CG COL25A1 LPAR3 KPNA2 IQGAP1 FSTL4 GCNT1 BTBD3 LAMP5 FUT9 CCR3 SLC5A7 PENK SLC15A2 CROCC GPC5 F7 PKD2L1 SCRG1 RPLP0 SCN8A COL10A1 CRH JUN CDH8 GAD2 CIDEB GASK1A CD93 TPSB2 TTLL3 RADIL SLCO1C1 HTR1A HHATL CDK1 APOE C1QTNF3 TOP2A SLC39A12 NTRK1 CTSZ SMC2 ASPNAT SLC24A2 ADAMTS7 ALDOB KLHL31 GPR139 MAB21L2 FEN1 TFPI2 BAG3 CALB1 SYT8 CD109 TUBB DOK1 LYN LMNB1 SLC16A3 SCN4B MMP10 IGFBP3 LIN7B ANKRD34A MCM4 ADRB2 MC5R AGT NHERF2 ACER1 ERCC6L CPT1A PARPBP SLC6A5 UBE2C UNC5A FST XKR5 ST6GAL2 MAD2L1 NOS2 VAMP1 CHEK1 TRIP13 BAIAP3 LHX4 ZDHHC22 HCLS1 LOX NEFH COX4I2 NIPAL4 GRIA2 FAP S100A1 IGSF10 ODAD2 CHAF1B RPSA APOLD1 CPLX1 RPL36A GPR26 E2F8 KCNC1 MVP TIMP3 METRN MYH7 CEBPD SPTSSB HMOX1 RASGRF1 EPHA2 OPTN ANPEP EPHA10 ANGPTL4 PAX2 CFB CDKN1C SNCA HSPH1 GRM3 AURKA ATP6V1G2 MELK COX6A2 CD63 PPP1R1B RAB38 FAM135B EBF2 PTPRC KIF2C NEK2 ILDR1 PLAT RPL21 C3 RAB3A CDCA5 FLNC CHAT C1QC EMILIN1 MFAP2 MMP13 MUC3A CYTIP SPC24 ESRRB CPLX2 NDC80 GPM6B IGFBPL1 GBP2 DAB2 SLC2A6 IL6 ETHE1 PCSK2 CPNE9 NEIL3 HOXD9 RSAD2 CENPN CDCA8 CCNF SIAH3 NME4 CLSPN DAO CCNB1 CBLN1 OLIG3 GLRA3 HASPIN TGM1 ADAMTS20 FAIM2 SPC25 RPL23A OSBPL6 NDST4 RPS25 KCND3 STXBP5L DHRS9 CDS1 NCAPH ANXA1 TRIM9 TMEM212 SLC4A4 SNCG RGS8 FGF14 TGFB1 LYPD6 KIF15 B3GALT2 TIPIN GLP1R SPP1 MGST1 PYCARD CAMTA1 ESPL1 FRMPD4 NEURL3 CHAF1A GALNT13 MCM5 TFAP2B PTGS2 NPY5R ADRB1 DSCC1 GFRA4 GALNT17 SKA1 MYO1B TNFRSF12A TRIM14 SYT10 SRRM3 ECT2 SNTG1 CD163 UCP2 IQGAP3 SNCB MCM8 ENTPD3 NUSAP1 C6 HRH3 DDIT4L KLHL4 RPL18A FN1 CMPK2 HTR5A CXCR4 CNN1 GLB1 ROPN1L KCNN2 MCM2 LANCL3 SLC18A3 CYBB TLR2 DGKB GRIN2B GJD4 LGALS3 PAX8 BCAN PLPP3 MAFF CTSH NEUROD2 LBX1 PRC1 SOCS3 GPX7 TGM2 VAT1 NALCN PLCG2 UCK2 F10 PLXNB1 PADI4 STXBP1 TRIM66 PLK1 EXO1 KIF11 CRABP1 PIK3R5 UPK3B COLEC12 OPRD1 CSTB CHRNA4 XDH SFRP4 NEUROD6 OPRL1 CCNA2 ATP1B2 RPL32 PTGIR CNTNAP4 BUB1 CGN MCM7 LPL KNL1 DCK GRIN3B DEPDC1 ANKRD34C SCPEP1 EFCC1 NEFL SLC5A5 FRRS1 RPL5 GPRIN3 HGFAC CD22 SLC12A5 NIPAL1 LYVE1 NES SOAT2 POSTN UPK1B ASB2 CSF2RB EFNB1 GPR22 DNM1 HSD17B2 GPNMB GPR101 CEBPA LRRC3B ARC MNX1 GFAP ANO3 LFNG NPM1 KCNJ3 PYGL SERPINI1 FAU MCM6 MND1 GNG12 SLC1A4 GDF3 CHST9 NEUROD1 FN3K INHBA ANKFN1 TMPRSS4 SNAP25 DBP CRACR2A HAPLN4 GUCY1A2 NPPB KCNS2 COL1A1 GCM2 UHRF1 CCK MYO1E SOAT1 GATA6 CNTN4 UNG BIRC5 RRM1 STOM RIN1 IKBKE COL28A1 NNMT HMMR CPNE7 ACHE CENPE TRIM7 RAD51 ESCO2 KIF23 TPX2 SMOC2 PTAFR JUNB CRLF1 HNMT FSTL3 LHX1 HHIP STEAP4 SLC6A7 SPHK1 LRFN5 AK7 SLC6A11 KCNK4 FBXO5 RPL11 MASP2 LRP1B RACGAP1 NPAS4 CHRM3 E2F7 H1-5 CDKN3 GPM6A CNN2 NCF1 KIF6 ARHGAP24 SSTR2 MYOF OTP CAMK2A UNC5B FABP3 NTRK2 STX11 NCAPG2 ENO2 NEFM SYT1 HPCAL4 HTRA3 OTOF SPAG5 REEP6 TPM4 TWIST1 GLS2 MYC SYT3 ZAN COL14A1 TMEM196 RPS19 VIM BLNK CHN1 FBLN2 MCF2 FAT3 RPH3A KCNK10 ARG1 LYPD6B CENPF CCN1 NSF KIF18A GJD2 AGXT HCK CCNB2 DDIT3 TRIM65 SLC1A5 GRN CNTNAP2 ANXA13 MMP15 ADPRHL1 CTSC TGFBI MYOC ARHGAP28 GFRA3 SLC7A7 GRIN2A TIMP1 RAD54L THBS1 RPS8 HOXB8 SNAI1 DLGAP5 KCNJ16 LYPLAL1 CENPI NLRP3 RRM2 MLC1 TLR6 CPEB3 CCDC177 KCTD4 MRAP2 MAFA TACC3 EMILIN2 LUZP2 ALOX5 ZCCHC3 ZWILCH VSNL1 MMP11 SYCP3 CACNG2 EGFL6 SLC1A2 TNC PARVG LGALS1 SCN2B RPL31 GMNN RAP2B PPARGC1A PRMT8 RPS20 PYGM MYOM3 OLFML3 SH3GL2 AMIGO1 GBP6 GPR160 CBLN4 PRKD1

Column: 12035_2025_5496_MOESM2_ESM.xlsx-2d_Day_30_shared_DEG-Day_30_shared_DEG_between_species
Genes (206): ITGAX MC5R C1QC CD109 POSTN ARHGAP30 CD86 HHATL SPP1 APOBEC1 HK3 SNCB VAV1 PAQR9 TCAF2 C3 TYROBP NCF2 CD72 TNNC2 CCL4 MILR1 LAMP5 CCL7 TGM1 CRYM FDPS ASB16 ADGRE1 SCN4B COL28A1 CD300LF SOCS3 NLRP3 CXCR4 CYTIP CD36 DYNC1I1 CD300A HPGDS UBE2QL1 RAB32 CD22 MYH7 TOP2A AOAH ACSS2 XKR6 HHIP PKD1L2 MX1 ASPNAT HVCN1 TLCD3B ACAN OAZ3 CD200R1 FN3K CALB2 COL1A1 TEKT5 PHLDA3 EPSTI1 FCGR2B CNR2 ATF3 MYO1F S1PR3 ITGB2 MCOLN2 CHST8 MCOLN3 PBK OAS2 SAMSN1 HMGCS1 RUNX1 PLA2G3 ELF4 MDFIC DOCK2 DHCR24 MMP13 GRN CD180 CSF3R ST14 SYT12 IGFBPL1 CTSC RBM47 MMP12 FCER1G COL14A1 ANKRD34C ABCC3 CD68 CYP51A1 TLR2 SQLE DDX60 RGS1 SLC7A7 CXCL10 ATP6V1G2 SLA PARVG SLC32A1 GLP1R MAFB REL CD84 APOC1 CRLF1 SIGLEC1 HCST OSMR TBXAS1 FYB1 SLC37A2 LGALS3 RYR2 KCNN4 ITGAL TENT5C FSTL4 SLAMF9 PANX2 LYN GPNMB FDFT1 TMEM221 GCNT1 SCD CACNG2 F10 NRN1 PLCB2 PLAUR RPP25 ARL11 CSF2RB STX1B HTR2B FBLIM1 PTX3 CXCL1 CCL2 S100A4 GBP2 NCF1 CCDC92 RAB3A ITGAM IGF1 ABCA1 MMP19 IDI1 CTSZ CAMK4 KLHL6 OPRD1 GNGT2 TREM2 ARHGAP25 INSIG1 TICAM2 SNAP25 HAPLN4 PLBD1 MSMO1 GNG13 SLAMF6 ZBP1 EPN3 SYK ATP8B3 CCL3 C3AR1 LAT2 GDF15 BTK CLEC12A CEBPA CAMK1G CD53 PLAU LDLR RRM2 GPR183 PTPRC RHBDF2 LCP2 TLR4 DLK1 FABP4 TLR7 PIK3R5 LMBRD2 CYBB NEFH MSR1 KCNC3 GPR65 EEF1A2 GLIPR1

Column: 12035_2025_5496_MOESM2_ESM.xlsx-2d_Day_30_shared_DEG-Day_30_shared_DEG_between_Non_REG_M_musculus_R_norvegicus_and_REG_P_marinus_groups
Genes (50): REL TOP2A LDLR GCNT1 XKR6 TCAF2 NLRP3 LYN HHATL COL1A1 C3 CD22 SNAP25 SIGLEC1 CD109 F10 ATP8B3 CYTIP FN3K C1QC POSTN CXCR4 RYR2 CTSZ CEBPA PARVG CHST8 TGM1 PLBD1 HHIP TLR2 PHLDA3 GRN ACAN TNNC2 CAMK1G PTPRC ATF3 ANKRD34C RRM2 MYH7 PKD1L2 RUNX1 COL14A1 MMP13 MC5R GBP2 LGALS3 COL28A1 SYT12

Column: 12035_2025_5496_MOESM2_ESM.xlsx-2e_Day_30_oppositly_regulated-Shared_DEG_upregulated_in_Non-REG_M_musculus_R_norvegicus_and_dowregulated_in_REG_P_marinus
Genes (124): MSR1 OSMR GPNMB CSF3R ABCA1 C3AR1 ITGAX MILR1 CRYM CD300LF NCF2 TBXAS1 SOCS3 CSF2RB PLCB2 GRN GPR65 HTR2B SLAMF9 EPSTI1 HCST PLAU ST14 FYB1 SPP1 FCGR2B ITGAM AOAH IGF1 CD180 S100A4 CTSC ATF3 C3 ARL11 S1PR3 CLEC12A MDFIC HVCN1 APOC1 CCL3 PTX3 CXCL1 GPR183 TICAM2 OAS2 LAT2 SIGLEC1 GDF15 CD72 CD36 ITGB2 CYBB FBLIM1 TENT5C COL1A1 TYROBP CD84 POSTN DDX60 RHBDF2 COL28A1 FABP4 MAFB SLA GCNT1 PIK3R5 PTPRC ARHGAP30 RBM47 SYK SAMSN1 TLR4 CXCL10 CNR2 HK3 NCF1 TLR7 PLAUR NLRP3 C1QC KLHL6 GLIPR1 CD109 MX1 CD68 CCL2 LGALS3 PLBD1 CYTIP HPGDS ABCC3 GNGT2 CD200R1 DOCK2 LCP2 ELF4 SLC7A7 MCOLN2 TREM2 KCNN4 SLAMF6 FCER1G ZBP1 RGS1 RAB32 MMP12 CD300A CCL7 CCL4 PBK MCOLN3 MMP19 CD22 VAV1 ARHGAP25 CD86 ADGRE1 APOBEC1 CD53 ITGAL MYO1F BTK SLC37A2

Column: 12035_2025_5496_MOESM2_ESM.xlsx-2e_Day_30_oppositly_regulated-Shared_DEG_downregulated_in_Non-REG_M_musculus_R_norvegicus_and_up_regulated_in_REG_p_marinus
Genes (7): TNNC2 PHLDA3 MYH7 ATP8B3 ACAN SNAP25 RYR2

Column: 12035_2025_5496_MOESM2_ESM.xlsx-2f_all_shared_DEG_in_all_time-824_Common_elements_in_Non_REG_M_musculus_R_norvegicus_and_REG_A_mexicanum_D_rerio_P_mexicanum_x_tropicais_groups
Genes (815): ENO2 ELAVL2 GALNT17 RAD51 LRRC17 SLC6A1 CDCA8 PLAT TRIM65 ZDHHC22 FST FSTL3 CMKLR1 SKA1 ANO3 SCN1B MAP3K9 MGAT4C KCNAB1 POSTN ADAMTS7 CNR1 UTS2B FGF14 LHX5 ESPL1 GASK1A COL25A1 OPRD1 TRIP13 EEF1A2 TNFAIP6 SIAH3 INHBA EGR4 CRTAP F2RL1 RPL32 UCK2 NCAM2 LYVE1 WNT2 NCAPG2 CCDC88C S100A1 MYRIP MCM4 ACTR3B MUC3A TRHR SULT2B1 GBP6 RACGAP1 SCN8A CNTNAP1 CPNE3 MAB21L2 SNTG1 TLR2 ARC GAL3ST1 MMP15 FEN1 ESRRB TRIM55 SYT3 DSCC1 PTN CRABP1 SERPINI1 ATF3 COL6A2 ISM2 EMILIN2 PLPP3 ACHE TIMP1 NXPE3 ADAMTS20 DEPDC1 TLX3 SPC24 SLC4A4 F10 CD109 UHRF1 LHX4 PPP1R1B CDC50B SLC24A2 JUN LSS MCM7 NCAPH ERCC6L DIO3 CTSC MRC1 LOX HTR1B FDFT1 BIRC5 SEMA3D GRIN2A PYGM LRFN1 PAX8 ARSI SYN3 CPT1A TFPI2 APOE FXYD7 MYT1L RAP2B UPK3B TCAF2 SRRM3 ZWILCH CDCA5 CXCR4 GRN CCNB2 CEBPA FXYD5 FN3K ATP8A2 GLRA3 RASGRF1 NUF2 SIGLEC1 SH3GL2 DLGAP5 ESCO2 SYT1 LYN TLR6 CAMK2N2 OTP KIF2C LPAR3 CAMTA1 GJB5 CCN1 ANXA13 SLC27A2 PLCG2 CPEB3 GLS2 CP ADPRHL1 CBLN4 DTL AGT HGFAC CENPI CCNA2 RNF213 RPL21 MCM8 PKD1L2 SST OLFM4 STXBP1 MELK CFP NSF LRRC3B RPL5 CNN1 VWC2L CHST9 HTRA3 MYOM3 F13A1 SMYD1 NIPAL4 TMEM114 SLC39A12 PTGER2 PSD CCDC177 DGKG DHCR24 DNM1 CACNA1I PLK1 MAFF SERPINH1 C3 CSTB HSD17B2 HMGCS1 FIBCD1 CDKN1C UNG CPLX1 KCNC1 OSBPL6 PYGL MGST1 TMEM229A REL UPP2 ROPN1L NNMT TPM4 ECT2 HTR1A TGFBR1 GPM6A LAMP5 MAFA GPR139 COLQ RSAD2 PIK3CG COL14A1 CRACR2A ZAN RPL18A COL10A1 ADAMTS3 CAMKV TNC MFAP2 GBP2 SYT12 IGSF10 MCHR1 CAMK4 TMEM179 FN1 VIM PHLDA3 GRM3 SYT10 GPR26 IL6 RIN1 C6 HCK ALOX5 GHSR GPR18 RHBDL1 KIF11 ASPNAT SPHK1 AMBP TRIM9 OPRL1 SLC15A2 CHN1 ACAN GPR149 DUSP5 NPM1 KPNA2 TMEM212 ASB2 LDLR E2F7 RPS8 SLC16A3 ATP1B2 EMILIN1 LTF CALB2 MYH7 H1-10 COL7A1 RAB38 H2AX KIF18A CYP51A1 CENPE SMOC2 KCNH2 EPHX4 TIPIN TRIM66 SCN2B TGM1 SHCBP1 SIX1 CDKN3 CDK1 DDIT4L GPRIN3 ANGPTL2 NRN1 EFNB1 RIIAD1 FBXO5 EPHA10 NOS2 LIN7B MMP10 RUNX1 PRC1 CTSH ANKRD34C TIMELESS PLXNB1 RND1 KLHL4 VSTM2L ANGPTL4 CHTF18 GLB1 RAI14 ANKFN1 SLC1A4 HAPLN2 TMEM59L RASEF KREMEN2 SLC1A5 COX4I2 UNC5A BST1 SYCP3 TAFA3 B3GALT2 ILDR1 CROCC SLC11A1 NEIL3 CPNE7 MCF2 RRM1 TEKT4 DIRAS1 DCK GCNT1 CD63 NME4 SLC1A2 KNL1 MCM6 CHAT IL1R2 PTPRZ1 INMT FBLN2 UBA52 ACER1 CHEK1 HTR5A GPR83 NCF1 JUNB CNOT6 HLF COL1A1 ITGAX PBK WIF1 HRH3 DBP DTX3L NEFM SLC17A7 TK1 CDH12 NRXN3 GJD2 BCAN RPL31 GABRA1 CALB1 MNX1 CBLN1 SFRP4 CDH8 GABBR1 STXBP5L PARVG CD163 ADAMTS19 AURKB A2ML1 EGFL6 CHRM3 DLGAP2 SLC6A11 CENPN TGFBI PLD3 FAM135B PRMT8 GRIN3B PRKD1 PTPRC NEUROD2 SHISAL2B TRIM7 CYP4B1 FHOD3 STEAP4 REEP6 GPNMB NOS1 ST6GAL2 CPLX2 CDC6 GFRA4 ODAD2 CCNE1 STOM NES NALCN PYCARD GPR22 TNNC2 MMP13 ENPP1 MSMO1 R3HDML DPP6 RYR2 FRMPD4 TPX2 MRAP2 RPL28 CAMK1G ALDOC DAB2 MYO1B RPS19 PCP4L1 ASF1B NDC80 SNAI1 APOLD1 OLIG3 CNDP1 CRH ASIC4 ELMOD1 LHX1 SCPEP1 LYPD6B CNN2 SLC7A7 MCM5 OLFML3 PCSK2 CGN HCN2 AURKA ABHD8 CABP1 KCND3 NSDHL GPC5 GPR160 CMPK2 RPLP0 CHRNA4 HNMT NUPR1 UBE2C KCNA2 AGXT TTK FGF12 IQGAP3 KIF6 MND1 MC5R LFNG NPAS4 SNCB SCN4B NAGLU NDST4 KCNS2 FDPS CFAP57 ADRB2 FGFBP1 HMOX1 COX6A2 GALNT13 ANKRD34A RPS4X PLBD1 CNTNAP2 UNC5B COL18A1 BAG3 E2F8 ANGPT2 C1QC NGFR HASPIN SNCG EBF2 STX11 SLC12A5 DEPDC1B KCNJ16 CHST8 OTOF CYTIP KIF15 RPL23A ALDOB GMNN SCRG1 CCNF ARG1 UCMA GINS2 KCNK10 MYO1E P2RY4 COLEC12 NPFF SMC2 CFB KCNK4 LUM APH1B FOXH1 FKBP6 LGALS3 KRT80 GAD2 CFL1 AKAP5 KLHL31 ABHD3 ANPEP IGFBPL1 THY1 IL1B LTBP2 IKBKE MET DSCAM SLC16A7 TOP2A RIMKLA DHCR7 NEFL CRLF1 LRRC24 RPL11 OLIG1 AMIGO1 SLC18A3 MASP2 CDH15 NHERF2 COL27A1 NXPH2 PTCHD1 TWIST1 PKD2L1 GRIN2B KCNJ3 KCNN2 CEBPD CENPF EPHA2 LGALS1 TRIM25 NEK2 XKR6 DAO TSPAN13 UCP2 NPPB GJD4 RBFOX1 COL6A3 SGPP2 NTM ZCCHC3 SLCO1C1 COL28A1 ADAMTS12 GCM2 VSNL1 TYROBP CLSPN PTGS2 SPAG5 LRFN5 ATP8B3 SLC28A3 GPM6B CPNE9 CD93 ELAVL4 FRMPD3 GPR63 COL9A2 MELTF TNFRSF12A MVP CCK DMRT3 SERPINE1 CHAF1B TPSB2 RHCG C3AR1 MLC1 PADI4 SPP1 TMEM196 CDS1 CAMK2A SOCS3 TACC3 B4GALNT1 NRCAM NPY5R SSTR2 NTRK2 RPL36A EXO1 OPTN FAIM2 DDIT3 NCAN ENPP2 LINGO2 GADD45G FLNC SHOX2 HHIP SEZ6L GNG12 KCNH8 FSTL4 CIDEB CACNG2 TTLL3 NPR1 VAT1 HHATL SLC5A7 CYBB GLIS3 PAX2 IGFBP3 SOAT2 CNTN4 PHKG1 SYT8 LRP1B FAP FOXM1 BUB1 SLC7A2 PNPLA3 KRT16 DOK1 CARD14 ARHGAP24 JAKMIP1 MCM2 RPL12 BLNK FABP3 RIPPLY2 ACTA1 RPS25 PLEK SPTSSB RPS20 FAT3 BAIAP3 SPC25 GRP DGKB CSF2RB ELOVL4 XKR5 PPARGC1A LPL SNAP25 IQGAP1 TMPRSS4 HCN1 TRIM14 CABP7 SLC6A7 MYC RGS8 LYPD6 KLHL34 NEUROD6 GDF3 UPK1B ADRA2C LBX1 GFAP RRM2 CTSL EFCC1 FLRT3 NRG3 CDKL1 ZDBF2 ETHE1 GFRA3 GLP1R KCTD4 HSPH1 FUT9 C1QTNF3 ATP6V1G2 MPP1 SLC6A5 CTSZ THBS1 RPSA NLRP3 TFAP2B TGM2 EPSTI1 TGFB1 HOXB8 ADRB1 LANCL3 VWDE GPX7 CNTNAP4 NEURL3 GUCY1A2 CCNB1 SLC2A6 MSR1 MMP11 SIX4 NIPAL1 BTBD3 MYOF AK7 STAP1 ISG15 GPR101 SOAT1 MVK XDH RAD54L INSYN2A MYOC CD22 LMNB1 HCLS1 CSPG4 CARTPT NTRK1 ANXA1 PRRT2 HPCAL4 RADIL PTAFR ESRRG CKMT1B SLC5A5 NEUROD1 TUBB NEFH ENTPD3 SNCA HOXD9 MAD2L1 HMMR PTGIR ATP6V0D2 NGB COL8A1 F7 RPH3A RAB3A VAMP1 B3GAT2 FRRS1 AVIL GABRB2 GRIA2 CHAF1A EPN3 METRN LYPLAL1 PIK3R5 FGR GATA6 ARHGAP28 NUSAP1 CCR3 PENK TAGLN DHRS9 GRIN2D TIMP3 LUZP2 H1-5 PARPBP NID2 LGALS3BP KIF23 FAU CTSA TNNT1 CDC20 HAPLN4

Column: 12035_2025_5496_MOESM3_ESM.xlsx-P_marinus_Herman_et_al-Gene
Genes (234): PDE5A RCVRN NUP160 FANCI TRHR FLNA OPLAH SOAT1 DNAH12 XRCC3 LMNB1 CLN5 MPV17L GALNT3 FST UCK2 ADRA2C CCNB2 MRPL11 CDK9 CPSF2 SNRNP70 PLA2G4F RPL18A RPL23A GCNT4 GAR1 RANGAP1 DDOST NTRK2 KPNA2 HSPA8 SYCP3 NRCAM NCBP1 TIE1 ACADM HHATL PIK3CG ADRB1 MPHOSPH10 LRAT SMYD1 TEX10 PTH1R HEATR1 ARPC4 FTH1 ATP6V1E1 PIN1 CHDH AK7 NAGLU REV1 EIF2S1 GLE1 RPL12 GTF2F2 NPFFR1 RPS4X PDIA4 CCK CA8 PSMD12 DNAH7 DOLK MRPL2 MYD88 SDS MCM2 GCLC SMYD2 SF3A3 ABCB6 LTBP1 ACVR1 RPLP0 SORT1 SMARCE1 TRIT1 GYS1 SIRT4 THSD4 WNT3 ASL UTP15 POLR2A MRPL13 CHAT WDR3 GULP1 STX17 URM1 ACADVL NPY5R TPMT IQGAP1 COL9A3 EXO1 LCT UBE2I GDF11 CA14 RPL5 ASRGL1 DCTD NXF1 DHDH RPL28 LAMA5 WNT10A CHST11 CTNNB1 ARF4 BUB3 CNDP2 PPT2 CTSZ COL6A1 DNAL1 DNAI4 CHEK1 GNMT NAT10 SFRP2 UCHL5 PIPOX MRPL12 TYMS COL6A2 KIF15 FBL TOP3B WASL DNMT3A MYO1C SLC17A5 RBCK1 CDO1 S100A1 PRLHR EEA1 GLO1 EXOSC10 FZD3 THBS1 IDH1 DGKB TYMP ADAR IMP4 MYLK EXT2 TK1 DHX33 ANO4 HSPA5 DNAH3 CTSA FOXG1 RPS20 ACSS3 CDK2AP1 WDR43 NDC80 MCM5 MAN2B1 THOC1 HSPBP1 TNPO3 SARDH RPL32 MYO9A XDH PARG UTP18 MYO15A EXOSC1 PSMB2 MGAT2 LAMC1 MDN1 AASS DCT CNGB1 DUSP10 ADK ACER2 GALK2 SEC13 ASH1L PSMD7 B3GALT2 PYGL ASPNAT RPS3A RBM25 KYNU ALOX5 GAL3ST1 HTR4 AXIN1 RPS12 NDUFB5 POLG GMPS DAO TOMM40 PIGK OPTN KMO CASP3 IPO7 UBE2C SHMT1 XPOT LRP2 NOP58 PDXK GUCY1A2 ACSL1 ITGA11 KIF11 PHKB SMARCA5 NUP88 ABCB11 CMPK2 WDFY3 FLNC TPO UBA1 DCK KIF6

Column: 12035_2025_5496_MOESM4_ESM.xlsx-Week_1_oppositley_regulated_DEG-LPL
Genes (223): SLC15A2 JAKMIP1 FLRT3 C1QC DDIT4L LYPD6 NEK2 OLFM4 PYGM PYGL EBF2 TIMP3 BST1 STXBP5L NTRK1 LFNG ASF1B CCNF NPR1 SYT8 MYO1B LRP1B GMNN TSPAN13 OTOF UPK1B SMC2 NHERF2 SOAT2 GRIN2B MAD2L1 LRRC3B PADI4 MMP10 FBXO5 CAMKV KLHL31 MAP3K9 LYVE1 CHRNA4 GPR160 SPHK1 PIK3CG GRIN2A SLC39A12 NEFH BAIAP3 KIF23 ADAMTS20 ACTR3B RAI14 LTBP2 THBS1 NME4 CYP4B1 COL7A1 ADAMTS12 RADIL FLNC CBLN1 COL14A1 DAB2 VWDE BCAN APH1B SLC1A2 ANKFN1 PTGIR CD163 GBP6 UNC5B TRIM14 FRRS1 EFNB1 FAU ODAD2 FAT3 RHCG ADAMTS7 NIPAL1 GPR26 GABBR1 CCNB2 CGN PLPP3 CD109 METRN NCF1 S100A1 ENO2 ANPEP TIPIN SNTG1 DEPDC1 PLXNB1 ADPRHL1 ALDOC SYT10 COX4I2 CCNB1 MRAP2 ANKRD34C ILDR1 COL1A1 KCNN2 NNMT DCK GPR83 IGFBP3 RRM2 CD93 IGSF10 ATP1B2 CDC50B GCNT1 ADRA2C FN1 GDF3 DSCC1 CFL1 H2AX FBLN2 NOS1 TRIM66 COL6A3 CACNA1I JUN F7 BTBD3 COL25A1 SLC16A3 TMPRSS4 GLS2 SLC5A7 SLC1A4 TGM1 FST XDH CTSH ENPP2 ADRB1 EPSTI1 IGFBPL1 CEBPD SNAP25 NPPB TTLL3 CHRM3 COX6A2 CFB SLC4A4 H1-5 HTR5A SLC6A1 FEN1 WNT2 AGT IQGAP3 CCN1 GALNT13 AK7 COL18A1 CDC20 BAG3 NID2 COL8A1 CENPE CCK PLK1 GATA6 TK1 CHN1 GADD45G CNN2 CSPG4 ASB2 PTCHD1 PENK TFAP2B TNC SYCP3 NEFM CALB2 MCM4 MRC1 TPSB2 CNTN4 ENTPD3 HTR1A ANGPT2 MYRIP MYT1L CHAF1A VSTM2L NEURL3 MGST1 GFRA3 RIIAD1 AVIL GCM2 CALB1 COL10A1 KIF6 VIM TRIM7 GPR22 DHCR24 HRH3 MMP15 SHCBP1 LHX1 INHBA WIF1 IL6 ATF3 GJB5 RACGAP1 STEAP4 CCNA2 NLRP3 C3 SLCO1C1 COL28A1
